Paper: PMC7191743
Gene lists read by software from the paper's tables and supplementary files (Rummagene). Names were converted to human gene symbols, whatever the organism studied; row order is not kept.

Column: 12859_2020_3500_MOESM2_ESM.xlsx-Antisense_circRNAs-Unnamed_1
Caption: Files containing the detected circRNAs are imported in the R working environment. MapSplice**2**  Additional file 2. circRNAs detected in human hearts. This file contains circRNAs detected in human control hearts (C1, C2, C3), dilated cardiomyopathy (D1, D2, D3) tissues and hypertrophic cardiomyopathy (H1, H2, H3) tissues with 3 different circRNA detection tools: CircMarker (cm), MapSplice2 (ms) and NCLscan (ns). Results of the circRNA differential expression analysis. Human circRNAs conserved to mouse
Genes (126): MAP2K5 TJP2 ETNK1 DES HIPK1 ATXN7 TTC1 SKIL KIF1C FMO2 EXTL3 ZNF571 ZNF710 MEP1A NOTCH4 SLCO3A1 PALLD AP2B1 ACTN4 WDR54 CYP2U1 ATP1A2 KLC1 GDI1 TRIM44 CARMIL1 ATP2A2 RYR2 PKP4 TRIM54 MTM1 AKAP13 MTA1 AKAP6 HOOK3 ADD3 PDK1 MYPN CEP95 TSC2 ENO4 NDFIP1 MEF2A TTN ZNF71 FHAD1 MDH1 PCBP1 PEX26 LPP FSD1L LRRC8B ZDHHC17 DNM3 CANX DNAJC13 QKI ZBTB16 CSPP1 CAD RANBP17 TTC17 ACACB BCAS3 PHF1 SRSF11 ERCC4 COPG1 PXDNL GPBP1 CNGA1 SEC22A BNIP3L NRG1 RBPMS PFKM MCF2L PCMT1 ANKUB1 NXPE1 DNAI2 RPS24 HR UNC5C MORC3 HERC6 ACTN2 PCDH7 KPNA5 SMARCA5 GIGYF2 MLIP TLCD4 DEFB127 PATJ DRC8 TDRD3 ACTR3B PDIA5 TPCN1 VSTM2L DIAPH2 ERCC5 RBMS3 ZNF493 HMGB4 ZNF638 TPM1 CCNT2 ZMYM2 SHOC1 SGCD DUOXA1 PCM1 GATA4 PHLDB2 WAC RNF115 ST3GAL4 CPEB2 NDUFS1 SPATA17 TASOR2 LDB3 PPFIA1 CACNA1C

Column: 12859_2020_3500_MOESM2_ESM.xlsx-Filtered_circRNAs-Unnamed_1; 12859_2020_3500_MOESM2_ESM.xlsx-Diff_exp_analysis_DCM_Vs_Con-Unnamed_1; 12859_2020_3500_MOESM2_ESM.xlsx-Diff_exp_analysis_HCM_Vs_Con-Unnamed_1; 12859_2020_3500_MOESM2_ESM.xlsx-Diff_exp_analysis_HCM_Vs_DCM-Unnamed_1
Genes (879): NRDC ERBIN CSGALNACT2 CHD6 LPGAT1 LAPTM4B ZDHHC21 TMEM71 AFF1 N4BP2L2 FOCAD GOLM2 STK33 AK9 LYPLAL1 SVIL RSU1 VPS13B FAM53B TNNI3K FHOD3 ACVR2A SPHKAP PRKD3 ARHGAP29 ZNF362 LIN7B CCDC91 KIAA1217 ORC4 CAPZA1 CNN1 REPS1 ASXL1 MRPS17 TCEANC AMY2B TCEA1 RABL6 RELL1 DLG2 PPP1R12B GABPB2 NAALADL2 SEC22A UTP18 CUL5 FILIP1L PPP1R9A SLC30A9 RUSC2 BTRC VIRMA SRSF4 PHF7 SNRK ZBTB20 ZNF394 RNF216 RBFOX1 CLOCK SCAF11 ARHGEF12 UNC13B PGM5 ATXN7 TMEM116 HPS5 EMC2 PHLDB2 BACE2 PLD1 GLS CYP2J2 MAP4K3 LIMCH1 DCUN1D4 GOLPH3 AFG3L2 LNX1 SHQ1 ARHGAP26 NRIP1 LNPK HYCC1 FAF1 DCLK2 ZNF532 TBX20 EPB41L2 ESCO1 MYPN KPNB1 UBXN7 GAS2 ATRNL1 MLH3 PCM1 NNT RB1CC1 METTL3 CCDC9 UBAC2 FNDC3B MAPKAP1 PALLD LAMA2 HTT B3GLCT PPIL4 FGGY COL1A1 BDP1 RBM33 KLHL24 GIN1 PDZD2 USP9Y ELP3 SETD3 BBX HNRNPM UBE2D2 GOLIM4 KTN1 ERC1 DEK SMAD5 PRKAA2 PHIP MIB1 SPATA6 TLCD4 CORO1C DPY19L1 TECRL ANKRD17 ESYT2 MKLN1 SAFB2 NEMF YY1AP1 HOMER1 XPR1 KRABD5 FBXO7 EXOSC1 MLYCD MB NEBL IZUMO2 NCOA2 SLC8A1 MAGI1 WDR33 SMARCC1 TOM1L2 MANBA PITPNB SCYL2 DNAI4 HAT1 ZNF208 DDX3Y MTR TMEM38B RIPK1 MTHFD2L RAB23 PKN2 LMBRD1 MRS2 ISOC1 KLHL7 TBPL1 CLPX SLC43A1 ZNF609 QSER1 CARMIL1 ACER2 PDE4DIP COX5A SEC31A TRAPPC9 SPECC1 PAIP2 DLG1 ABHD2 PHC3 UBXN2A KANSL1 PRRC2B NBEA ADGRL3 CCDC126 RYR2 FTO CAMK2D EPSTI1 ZCCHC7 SOX6 NFIB FOXO3 PDE3A KDM8 ERCC6L2 RABGAP1L FRK BARD1 TRPM7 APPL1 TENT2 CCSER2 AMD1 PHF21A PSEN1 CDYL GTF2I USP54 DNMT1 MEMO1 NOL12 PLCL2 PEAK1 DNAJC6 RERE DYRK1A ASAP1 ANKRD13C ASCC3 ZBTB44 GPBP1L1 MIGA1 TNPO1 POMT1 ZCCHC4 ZNF827 GUCY1A2 TRNT1 EIF2S2 ZEB1 FBXW7 FANCL CCZ1B CFLAR TIMM23B ZFYVE16 UBAP2L LPXN KPNA5 SYNE1 ORC5 RAD23B CLK1 FCHO2 CEP112 FKBP3 BRWD1 PNRC1 PCDH7 PTPN11 CDC27 PXYLP1 PPA2 FAT1 MRPS35 RANBP17 ANO5 SLC45A4 MAPK9 SDCCAG8 GIGYF2 SOBP MICU3 FLNA SCAF8 IFT38 CCDC7 OGA MFSD8 RHOT1 INO80C PILRB AKT3 HECW2 PDLIM5 PPP6R3 LRRFIP1 PDAP1 PCMTD1 KREMEN1 SYCP2 FGD6 CDK8 NF1 CDK5RAP2 DPF3 TMEM131 ZNF652 ATXN2 RNF19A XPO4 KANSL1L VRK1 RBM26 UBAP2 EGF PALS1 HOOK3 CAMSAP1 TDRD3 G3BP2 ARHGAP12 ZNF514 TERF2 PTPN4 STX6 ZC3H13 PPP6R2 UBQLN1 SETDB2 SHOC2 RAB6A TUT4 HSDL2 HIBADH SP100 ZC3H6 COG6 DDX10 MAP3K5 UTRN SUPT20H DNAJB12 TAB2 HDAC9 SKIL DHDDS AASS MYOM2 ZMYND8 BMPR1A CEP70 RBM23 FAM114A2 MIMS1 ZZZ3 PICALM ETNK1 ANK1 RPRD1A PARD3 MGST2 PDE8A CNOT6L ZNF544 SIPA1L2 UBA2 ZNF404 ATAD1 LPAR1 ILKAP SLC2A12 HECTD1 MLIP CATSPERT ARHGAP32 BPTF CAP2 SRCAP C2CD5 PMS1 VAPB FPGT-TNNI3K MYO10 CAPRIN1 ZNF680 SEPTIN10 KMT2C AKAP6 TRIP10 ECPAS NDUFA10 DDX27 UNC45B UBE2K PSMD1 ZNF644 CD36 OMA1 SLC25A26 SPIDR SAMTOR CPEB3 LRCH3 USP31 EXOC6 ANO2 TIA1 CCNYL1 SFMBT2 TAX1BP1 RPS6KC1 HNRNPH1 SPECC1L LMBR1 AKAP7 RAB11FIP1 GUCY1A1 KDM4C LRRC37A SUMF1 FMC1-LUC7L2 VPS13A UBE3A PALM2AKAP2 PLCL1 KIAA0319L FAM228B TNIK RAPGEF2 NHLRC2 SPATA7 CNOT1 NCAM1 PAFAH1B2 CLASP1 MYOCD SLC38A1 SRBD1 VPS8 TTN RICTOR BIVM KDM1A MBOAT2 GAB1 MED13 BTBD7 CSNK1G3 PLEKHM3 CCSER1 LGMN PIK3R3 TASOR2 IFT81 UBR2 IBTK RPAP2 PARN CPEB4 SEC11A ANKIB1 NEK1 URI1 VPS35L POLI ITGA9 CDC73 ELK4 ATP9B SLF2 TMEM65 ITGA1 ASPH RSF1 ATP5F1C STK3 PHKB KANK3 ABCA6 ETFA USP53 YPEL2 STAU2 DDX17 NLGN1 CPED1 CHD7 EML1 PRRG1 EMILIN2 STAG1 GDI2 RBPMS PIAS2 DNAJC3 SDHAF2 ELF2 FRY PROX1 RHBDD1 HFM1 MTCH2 SOS2 GBE1 CHD2 RPA1 LRBA KIF3B SLX4IP FILIP1 FOXP1 UIMC1 FARSA TOP1 DENND5B PSME3IP1 HADHB CMYA5 HERC1 RANBP2 PDE3B SPAG6 GLIS2 PSMB1 MNAT1 PDHX GPR137B VMP1 LRRC37A3 COG2 ZNF638 AKAP13 SATB1 OSBPL1A ABI1 USP28 DCAF6 OXNAD1 ARHGAP5 BNC2 ANKRD12 MTUS1 RB1 ZFY ESRRG LZIC LPAR3 ZKSCAN1 TMTC1 RILPL1 ZDBF2 MCU KMT2E SNX6 ATP8A1 RARS1 PRDM5 SDHA NUDC CHD9 RYK EPHX2 ATXN10 PNN CORIN PIK3C3 ICA1 TRPC1 ZFX NLK PAPOLA RBM39 ZFAND6 DISC1 SLCO5A1 TNPO3 MAN1A2 ZNF91 SLTM SH3GLB1 DMD SP3 CWC27 CPNE3 LDLRAD3 MDN1 INPP4B SLC20A2 GAPVD1 CD99L2 PTPRA CACNB2 ANKAR CSPP1 ZC3H11A AGTPBP1 TXNDC16 ATP2B4 USP48 TASOR SPICE1 ITCH GREB1L MAP2K5 EXTL3 TCEA3 BMS1 ARID2 TET2 MFSD11 ARHGAP10 DPY19L2 UBE2Q2 STAM FAM120A MYBPC3 INTU UBE3D TRDN SLAIN2 TTBK2 NPM1 SENP6 NCKAP1 TBC1D1 ITGA7 NIPBL ITPKC PIK3R1 RALGAPA1 VRK2 KRIT1 RREB1 ZNF608 NDUFS1 DDI2 FAM13B ANKRD36 MGAT5 MARK4 FBXL4 PLPBP NBAS TMEM87A BACH1 LMO7 PSD3 ADD3 CUX1 PLOD2 SAMD4A ZNF236 SDF4 SIRT5 FNDC3A FGD4 USP34 PIAS1 ACSS3 NSD1 EYA3 RBBP4 NEK7 HMOX2 POLB PPP4R3A KAT6B SLC25A24 IQGAP1 QTMAN UGP2 CDH2 CACNA1C CRIM1 ZCCHC2 ARHGEF10L CPSF6 VAMP3 CDK13 CSNK2A1 ZMYM2 RHOBTB3 TBC1D31 TBCEL MARCHF6 HP1BP3 TNNT2 LRRC39 EMB SETD2 SCAP NOX4 NOLC1 APBB2 RAB18 FCHSD2 LCLAT1 RGPD6 VN1R1 ASH1L EEFSEC MAPK8 RAB3IP ZNF124 VPS13C BIRC2 HERC4 MAP3K4 PIGN SMARCA5 ANKRD36C ATRX ZNF148 SSH2 CEP192 CBLB PTPRM LMTK2 MBNL1 GARNL3 EPS15 NDUFS4 ABHD18 ALPK2 TIMMDC1 XPO1 YAF2 CCZ1 MYOM1 SLMAP RANBP9 GSE1 GRHPR ALMS1 KLHL8 LRP6 SUCLG2 HACE1 CCNL2 CAMLG RPRD1B LONP2 DYNC2I1 CCDC66 MIER1 DOCK1 PPP4R1 ZNF418 SCN7A FER PREX2 RSRC1 WDR37 TMCC1 ADGRD1 SANBR UBR5 PCCA GOLGA4 ADAM10 BMPR2 RALBP1 ACAP2 SCLT1 HIPK3 SEMA3C CERS6 NAA16 ANKRD36B FKBP8 SCMH1 NAB1 ANTXR2 ST3GAL6 AS3MT STRN3 MAP3K1 GSK3B LATS1 ZNF273 DENND1B KMT5B TFDP2 NDRG3 NECTIN3 MAPRE2 MYOZ2 INTS6L LRCH1 USP25 GALK2 HNRNPC CRPPA NEB STK39 RLF EVI5 CLNS1A PTP4A2 GON4L ICA1L PDE1C PPM1B OGDH C6orf136 NUP54 ADPGK KIFAP3 BTBD10 EXOC6B NCOA3 PLCE1 DNAJB6 KATNAL1 LIFR APLF MTX2 TBC1D4 UGGT2 ZNF800 MINDY3 AGK MORC3 HBS1L ZNF292 CIRBP SUPT16H CLEC16A GGPS1 REV1 BBS9 PLEKHM1 GPBP1 ENGASE SORBS2 PTK2 PPP1R13B PHACTR4 DYNC1H1 QKI MITD1 AAGAB PPFIA1 PAK2 RBMS2 TMEM245 LARP4 HIPK2 TMEM165 CEP162 STRN PXDNL CDC14B RNASEH2B HABP4 ZMYM4 ERI3 ATG4C TPTE TJP1 UBR3 TACC2 VWA8 NBPF11 SMAD2 IDE BRD10 FBXW4 EPB41L5 CREBL2 TMEM138 MIA2 OXCT1 MED13L EPHB4 SNX13 TARS3 CAMSAP2 COG5 SLC25A16 SORBS1 WWC3 MEF2A MGA ZBTB46 BRAF

Column: 12859_2020_3500_MOESM2_ESM.xlsx-conserved_circRNAs-Unnamed_1
Genes (501): NOX4 STX6 SEPTIN10 CSNK1G3 DNAI4 PDLIM5 ESYT2 TLCD4 PALLD USP53 SCYL2 MEMO1 ANO5 PTK2 PROX1 GRHPR NFIB ZNF91 TMEM165 LARP4 FLNA NBAS LPAR3 SOS2 SRBD1 UIMC1 TBC1D1 PRKD3 PAFAH1B2 ZMYM4 METTL3 TCEA3 DISC1 VWA8 MAPK8 SEMA3C SYNE1 CCDC7 TMTC1 CNOT1 RANBP9 ZNF273 SMAD2 NEBL NLK PCMTD1 SIPA1L2 SLC25A26 PKN2 PPP6R3 PRRG1 FHOD3 RLF FANCL ASXL1 ERBIN MIER1 MTR CACNB2 ALPK2 POMT1 FILIP1L GAPVD1 TTBK2 SPATA7 ATP2B4 HERC4 TRDN LIMCH1 ZCCHC7 UTRN CIRBP ELK4 VN1R1 KIFAP3 VMP1 SORBS1 PLEKHM1 MTX2 PALS1 CLNS1A CEP70 HDAC9 LMBRD1 CEP192 PSD3 PDE1C MAP2K5 ARHGAP5 LRRFIP1 MFSD8 TTN OXNAD1 RNASEH2B FOXP1 YPEL2 GREB1L SCN7A ZC3H6 KLHL7 AFF1 DCUN1D4 HNRNPM KLHL24 TBCEL UBE2K FAM120A INPP4B SNRK TMEM65 ST3GAL6 SPECC1 ZNF148 ZNF644 NAALADL2 ZBTB46 ZNF609 FGD4 TERF2 CORIN MED13L MINDY3 CDK8 C2CD5 UNC13B RBM33 DDX27 SNX13 ATXN10 ANKIB1 HYCC1 MARCHF6 RSRC1 ARID2 RERE ABHD2 ZNF292 STK39 FTO ACVR2A PRDM5 AKAP7 PPP1R9A PLEKHM3 KRABD5 FCHSD2 SDHA MIGA1 KRIT1 HADHB RAB23 LPGAT1 FKBP3 CDYL MTUS1 PPP1R13B AASS MLYCD TCEANC ORC5 SLC25A24 RAB3IP NAB1 SLC38A1 SIRT5 SHOC2 HERC1 MANBA RAB11FIP1 CRIM1 APBB2 CPEB3 KAT6B CORO1C VRK2 UBE3A COL1A1 NUDC EMC2 PHF21A SLC25A16 PSMB1 STAM FGGY DYNC1H1 BMPR2 MCU HECTD1 MYOCD DLG1 ZFAND6 CDC14B ELF2 UGP2 RBM39 ARHGAP10 RILPL1 CRPPA BPTF SPHKAP EVI5 COX5A PLOD2 PLPBP KATNAL1 PITPNB TJP1 TNNT2 TENT2 PPA2 TNPO3 ZNF800 CAMSAP2 MIA2 PIK3R3 RAD23B CWC27 RNF19A LPXN EXOSC1 UBA2 OGA ADPGK OMA1 ECPAS FARSA N4BP2L2 MRPS35 EXOC6B LPAR1 TFDP2 RAPGEF2 CAPZA1 VPS13A RELL1 BARD1 PCCA FAM114A2 RREB1 RPRD1A DYRK1A TRPM7 PTPRM RNF216 SLC20A2 B3GLCT SDF4 RPAP2 AFG3L2 CFLAR BACH1 HNRNPC ASPH PTPN4 TRPC1 TDRD3 USP25 SUCLG2 STRN3 ATRNL1 C6orf136 ZEB1 POLI VAPB PHIP GOLPH3 ZNF680 SETD3 RANBP17 ZBTB44 URI1 SLC30A9 TMEM138 VPS8 ATP5F1C MIB1 SRCAP CATSPERT RHBDD1 DPY19L2 CCDC66 VRK1 SLC8A1 GOLGA4 ANKRD36 BBX CDK5RAP2 FGD6 TIMMDC1 ERC1 KDM1A APLF PPP4R1 UBR5 CD99L2 GALK2 PHKB ICA1 GLIS2 FPGT-TNNI3K FBXW7 LMTK2 ARHGEF12 HNRNPH1 CAMSAP1 AMD1 TNNI3K FKBP8 MICU3 RBFOX1 HECW2 ARHGAP12 MLIP MFSD11 PHLDB2 QKI FNDC3B ZNF208 CHD7 DNAJC3 PPP6R2 EPSTI1 ASH1L ANK1 SFMBT2 VPS13C ILKAP IBTK SMAD5 ZNF362 INTS6L PNN UBXN7 KMT2C SLC43A1 TMEM245 XPO1 IFT38 SLCO5A1 DOCK1 EEFSEC ZFX WWC3 GUCY1A1 HIPK3 SLAIN2 YY1AP1 FBXW4 ATXN2 LNPK LYPLAL1 ELP3 NSD1 BTBD10 SLC2A12 PAPOLA LZIC GLS CCSER2 PHC3 SVIL CCDC126 ZZZ3 ZNF544 CHD6 MAPRE2 SLC45A4 ZNF124 MAP3K1 ZFY DEK VAMP3 ZDHHC21 SATB1 CCSER1 HIPK2 MAP4K3 PXYLP1 NPM1 APPL1 SCAF8 BRWD1 REPS1 NNT WDR37 NDUFA10 CNN1 KIAA0319L CAPRIN1 SOBP LIFR FAT1 ZKSCAN1 PTP4A2 SCAF11 SETDB2 RHOBTB3 MB CACNA1C DENND1B PMS1 ARHGAP26 ZCCHC4 UBAP2 MAN1A2 CAMK2D CHD9 OXCT1 SAMD4A HOMER1 ORC4 UBQLN1 RABL6 SPIDR RAB6A PPP1R12B TUT4 YAF2 ADGRD1 AKAP13 USP34 PTPRA TNIK FMC1-LUC7L2 EPB41L5 ATAD1 SRSF4 GAS2 PPP4R3A NUP54 SMARCA5 PSME3IP1 CCDC91 PDHX SLF2 SLTM DENND5B TMCC1 GPBP1L1 PDE3A BRD10 KDM4C MYBPC3 SAFB2 PHF7 RALBP1 GAB1 ANKRD12 TECRL FAM228B CSNK2A1 HP1BP3 NEB CERS6 FRK STAU2 RYR2 FOCAD CYP2J2 PLCE1 LMO7 CD36 SCMH1 EXOC6 MGA ANKRD17 SETD2 NOL12 LMBR1 TASOR NEMF USP48 BNC2 DPF3 DNAJC6 GON4L RARS1 EPB41L2 CLEC16A CCDC9 KIAA1217 STRN SYCP2 MORC3 NIPBL TOP1 AGTPBP1 SORBS2 SCLT1 MTCH2 ZBTB20 LAMA2 FCHO2 SENP6 UBXN2A ASAP1 HTT PICALM SUMF1 PLCL2 PSMD1

Column: 12859_2020_3500_MOESM6_ESM.xlsx-Upstream_introns-Unnamed_1
Caption: filtered circRNAs reveals that approximately half of them contain complementary Alu repeats (Additional File **6**)  Additional file 6. Repetitive elements analysis. This file contains the results of the repetitive elements analysis on the intron flanking BSJs
Genes (85): ATXN2 XPO4 EIF2S2 ALMS1 DNAJC6 PDE8A NOX4 ILKAP SAMD4A RNASEH2B RICTOR CDH2 TNNT2 SCMH1 SLC8A1 SDCCAG8 ARHGAP10 STK39 MBNL1 KANSL1 PLCE1 ZBTB46 CSNK1G3 PSD3 SNX13 PPP1R13B LPAR3 GUCY1A1 TIA1 FOXP1 CLEC16A FRY MAPKAP1 EPB41L2 ZMYM2 CACNA1C ANK1 AKAP13 SLC20A2 MEF2A BBX ZNF652 HDAC9 STAG1 NFIB PLCL1 FOXO3 CCDC91 N4BP2L2 RALBP1 NEBL FER PTPN11 PKN2 OSBPL1A PTPRA RREB1 UBAP2 GPR137B ZNF827 FRK ARHGEF12 BMPR2 COG5 ACVR2A SLX4IP RYR2 PDLIM5 PTK2 NCAM1 SLC2A12 PHLDB2 USP25 ITGA1 SETD2 GAB1 PDE3B NIPBL HIPK2 ATXN7 AKT3 RBPMS BTBD7 GOLIM4 RBMS2

Column: 12859_2020_3500_MOESM6_ESM.xlsx-GWAS_SNPs_in_upstream_introns-Unnamed_4
Genes (73): MAPKAP1 ARHGAP10 USP25 PHLDB2 ZNF652 PTPN11 SLC20A2 PKN2 NIPBL ALMS1 BBX N4BP2L2 GUCY1A1 AKAP13 ACVR2A SETD2 STK39 SAMD4A PLCL1 DNAJC6 CACNA1C HDAC9 SLC8A1 RNASEH2B BMPR2 CDH2 ZMYM2 SNX13 PSD3 GOLIM4 FER FOXO3 FRK GAB1 ITGA1 PPP1R13B SLX4IP PTK2 PDE3B GPR137B STAG1 MBNL1 COG5 RALBP1 ILKAP XPO4 RBMS2 CCDC91 NCAM1 PTPRA SLC2A12 PDE8A RYR2 NEBL CSNK1G3 FRY SCMH1 LPAR3 RREB1 NFIB MEF2A PDLIM5 CLEC16A ZNF827 UBAP2 RBPMS OSBPL1A RICTOR ATXN2 ARHGEF12 NOX4 HIPK2 EPB41L2

Column: 12859_2020_3500_MOESM6_ESM.xlsx-downstream_introns-Unnamed_1
Genes (80): RABGAP1L KDM4C FER LRCH1 NSD1 ELP3 SRBD1 NRIP1 TACC2 DDI2 DCLK2 NDUFS4 LPAR3 ARHGAP10 KAT6B LRRFIP1 PDLIM5 FGGY ITGA9 FHOD3 TNNI3K PHIP CAMK2D SDCCAG8 FAF1 SNX13 CACNA1C ATXN2 INPP4B ICA1L PALLD CCSER1 CLEC16A MYOCD ALMS1 RSU1 SLC8A1 FTO TET2 UGP2 GUCY1A1 FOXO3 PTK2 MAGI1 N4BP2L2 PTPN11 TFDP2 ZCCHC2 CSNK1G3 LRP6 HTT TBX20 LPXN WDR33 RSRC1 ZKSCAN1 EVI5 LAPTM4B ARHGEF10L EPB41L2 NOX4 CRIM1 AKAP13 PHF21A RYR2 BACH1 MYOZ2 FNDC3B RALBP1 HIPK2 SETD2 FAT1 SUCLG2 SKIL BNC2 CRPPA CCDC91 AFF1 HDAC9 TRAPPC9

Column: 12859_2020_3500_MOESM6_ESM.xlsx-GWAS_SNPs_in_downstream_introns-Unnamed_4
Genes (74): RSU1 ZKSCAN1 SUCLG2 WDR33 ITGA9 CLEC16A LRRFIP1 RALBP1 ARHGEF10L FGGY FNDC3B LPAR3 HTT FER HIPK2 CACNA1C N4BP2L2 ELP3 ALMS1 PDLIM5 TRAPPC9 EVI5 MAGI1 BNC2 CAMK2D LPXN SRBD1 INPP4B PHF21A FTO TET2 LRCH1 PHIP AKAP13 CCDC91 NDUFS4 PALLD SNX13 PTPN11 SLC8A1 ATXN2 CCSER1 UGP2 DDI2 RSRC1 AFF1 FOXO3 SKIL NSD1 PTK2 RYR2 NOX4 ICA1L FHOD3 TBX20 GUCY1A1 TFDP2 ARHGAP10 DCLK2 KAT6B ZCCHC2 RABGAP1L CSNK1G3 LAPTM4B BACH1 MYOZ2 EPB41L2 HDAC9 FAF1 SETD2 MYOCD TACC2 CRIM1 FAT1

Column: 12859_2020_3500_MOESM5_ESM.xlsx-Upstream_introns-Unnamed_1; 12859_2020_3500_MOESM5_ESM.xlsx-Downstream_introns-Unnamed_1
Caption: We analyzed flanking introns (retrieved from module 11) of the 14**5**  Additional file 5. GWAS SNPs analysis. This file contains the results of GWAS SNPs analysis on the intron flanking BSJs
Genes (521): GALK2 UBR5 ZEB1 SUCLG2 GOLM2 TRAPPC9 CCSER2 UBE2K RAB6A GUCY1A1 NCOA2 RLF SLCO5A1 NCAM1 ZZZ3 ARID2 RNF216 NECTIN3 ANKIB1 LIFR MAPKAP1 RB1 LAPTM4B MYOZ2 ZC3H6 EPB41L5 USP28 ABHD2 ELP3 RBM39 DHDDS TBPL1 UIMC1 KATNAL1 FAM13B PRRG1 TRPM7 ETNK1 ZCCHC4 TMEM71 KTN1 CORIN PTPRM IQGAP1 MAP4K3 PTPN4 CAP2 PLD1 USP25 NOLC1 ARHGAP5 KDM4C GON4L PHIP RB1CC1 TCEA1 LPAR3 NDUFS4 ZBTB46 PPP6R2 COG5 RAD23B ALPK2 SENP6 MIGA1 SPIDR UBR3 SEC22A TUT4 QKI FCHSD2 GBE1 ACER2 ALMS1 CAMSAP1 NBAS PALLD PIK3R3 ZFX TAX1BP1 CAPRIN1 EPB41L2 CSPP1 SKIL HTT NLGN1 RERE BTBD7 NF1 RANBP2 CPEB3 ARHGEF10L ATP5F1C USP31 RALGAPA1 ADGRL3 CLASP1 PICALM TBC1D31 TMEM245 PLCE1 KREMEN1 VWA8 TBCEL DISC1 PSEN1 SLX4IP PXDNL GIGYF2 CUX1 SHQ1 MAGI1 UBE2D2 HSDL2 BIRC2 BRAF LCLAT1 PLEKHM3 ZMYND8 TJP1 UBQLN1 BBS9 SLF2 AFF1 UBAC2 KANSL1 TRPC1 FRY GDI2 RBFOX1 NDRG3 LAMA2 TTBK2 DPF3 MYO10 DPY19L2 AKAP13 ANKRD13C UNC13B USP54 ZFAND6 TENT2 VPS13B IBTK TACC2 LMTK2 PDE1C N4BP2L2 FBXW7 TDRD3 CCDC126 ZNF418 PPM1B HNRNPC BNC2 SRCAP CSNK2A1 RAB23 SDHAF2 UBXN7 GPBP1 ZCCHC2 CCDC66 RILPL1 SP3 XPO1 GPBP1L1 BMS1 TBC1D1 STAG1 EYA3 OMA1 MTUS1 RABGAP1L HBS1L TMCC1 BMPR1A EML1 ASXL1 PKN2 DNAI4 GAS2 OXCT1 ATXN2 ZBTB44 RYR2 SLC20A2 UBE3A OSBPL1A HERC4 SLMAP EXOC6 SETD3 CDC14B CATSPERT HACE1 CLEC16A SEMA3C PSD3 KIAA0319L RHBDD1 TFDP2 NHLRC2 ICA1 ANKRD12 MYOCD ICA1L REV1 RPA1 MARK4 GPR137B DDX10 UBXN2A STAM OGDH ILKAP GUCY1A2 RELL1 RHOBTB3 TMTC1 ATP9B DPY19L1 TNPO1 AKT3 FBXL4 ARHGAP10 DDI2 PGM5 QTMAN SLC38A1 PDE3B CFLAR CCDC91 NIPBL ARHGAP26 COX5A TMEM87A NRIP1 RSU1 FGD6 AGTPBP1 CHD6 EVI5 HIPK2 CSNK1G3 PTPRA CHD2 RSRC1 RBM23 KMT2E PPP4R3A UBAP2 LPAR1 LRRC37A3 TNIK KIF3B ITPKC USP34 SLTM TMEM165 HNRNPM TLCD4 CERS6 WWC3 PTK2 STRN BACE2 PIAS1 PSMD1 SCMH1 ZKSCAN1 FKBP8 LRRC37A ETFA SEC31A ITCH ORC4 VPS8 HDAC9 ZNF292 CCNYL1 CCSER1 SAMD4A PALS1 CSGALNACT2 WDR33 MEMO1 PAFAH1B2 MAPK9 YY1AP1 USP48 PSME3IP1 ZNF91 KLHL7 SETD2 MGST2 PCMTD1 ARHGAP32 SMARCC1 SCAF8 HIPK3 MED13 RREB1 MYOM1 BMPR2 FOXO3 BTRC KLHL8 RPS6KC1 UGGT2 PPA2 ARHGAP29 FGGY KLHL24 SEPTIN10 PHF21A KRIT1 PLOD2 OGA STAU2 MIB1 HOMER1 UBA2 TMEM116 UTRN NSD1 LATS1 PCCA PPP4R1 DNAJC6 TOP1 PRKAA2 NUP54 PLCL2 ERBIN PLPBP PPP1R13B NOX4 ERI3 UBR2 CPED1 SRBD1 CEP112 ZMYM4 FOCAD ZNF532 TNPO3 ATG4C PHLDB2 RPAP2 ATAD1 ABHD18 CEP192 PPFIA1 SETDB2 SFMBT2 LARP4 FILIP1L FAT1 SLC8A1 SSH2 TAB2 ASH1L FBXW4 CCZ1 RPRD1A DMD CNOT6L ZNF148 ZNF236 GIN1 SLAIN2 CAPZA1 SPECC1 ARHGEF12 MRPS17 KANSL1L GOLPH3 SCLT1 MBOAT2 NLK MIA2 PDE8A FOXP1 ATRNL1 MFSD11 EXOC6B ESCO1 FAF1 PDZD2 STK3 PLCL1 RUSC2 TERF2 MKLN1 KMT2C VRK2 FAM228B VPS35L DNAJB6 QSER1 MCU NFIB MNAT1 FPGT-TNNI3K DENND1B AAGAB MAP3K4 CARMIL1 YAF2 LRP6 PIK3C3 CMYA5 LONP2 CUL5 MLIP RBBP4 FKBP3 POLI SHOC2 CDYL PARD3 ASAP1 CDC27 CACNA1C CLNS1A EXTL3 RBPMS RHOT1 INO80C DCLK2 PHC3 EPS15 HECTD1 RBMS2 ARHGAP12 RAB11FIP1 IDE CHD9 MAPK8 ZNF644 ATXN10 ZNF652 SLC25A26 YPEL2 ZNF680 URI1 ERC1 SLC25A16 AKAP6 PDLIM5 WDR37 CHD7 MBNL1 PHKB TNNI3K MED13L VMP1 APLF SEC11A LRCH3 APBB2 DOCK1 FER ZNF827 ZBTB20 DENND5B KDM1A INTS6L LMBR1 CDK13 STRN3 ATRX ATXN7 TIA1 FILIP1 SMAD2 KAT6B MAP2K5 FGD4 LPGAT1 RAPGEF2 CLPX HABP4 MEF2A MRPS35 RANBP17 GAB1 FNDC3B EGF ZFY ELF2 NEK7 LRBA AMD1 TPTE MAN1A2 CLOCK STK39 PTPN11 PAIP2 HIBADH UBE2Q2 FTO USP9Y PEAK1 SLC2A12 ZNF608 CEP70 ZNF208 ESRRG DCAF6 SDCCAG8 CDH2 SNX6 MGA ZC3H11A BACH1 DNAJC3 CPNE3 MTHFD2L
